Gene lists read by software from the paper's tables and supplementary files (Rummagene). Names were converted to human gene symbols, whatever the organism studied; row order is not kept.

Genes (10): AKT1, IL6, JAK2, JUN, MAPK1, MAPK3, RELA, STAT3, TNF, TP53
Column: IANN_54_2034931.nxml--Gene_abbre
Caption: of freedom values above the mean, but only the top 10 genes are exhibited (**Table 1**)  Target proteins with potentially critical roles in Triptolide treatment of CTD-ILDSTAT3MAPK1AKT1IL6TP53MAPK3RELAJUNTNFJAK2

Paper: PMC8843192
